Source: Rummagene, which extracts columns of genes from supplementary tables. Genes are given as human symbols even where the study used another organism, and not in the table's order.

Genes (5): IGF2BP1, YTHDC2, YTHDF1, YTHDF2, YTHDF3
Column: fonc-10-623634.nxml--m6A_Enzyme_system
Caption: on the functional relevance of m6A in cancer progression, metastasis, and drug resistance ( **Table 4**)  Functions of m6A regulators in ncRNA metabolismMETTL3WTAPIGF2BP1HNRNPA2B1ALKBH5IGF2BP2WTAP/RBM15/RBM15BMETTL14/YTHDF2YTHDC1YTHDF2

Genes (8): ALKBH5, HNRNPA2B1, IGF2BP1, IGF2BP2, METTL3, WTAP, YTHDC1, YTHDF2
Column: fonc-10-623634.nxml--Molecule

Paper: PMC7859513
